Paper: PMC8917214
Gene lists read by software from the paper's tables and supplementary files (Rummagene). Names were converted to human gene symbols, whatever the organism studied; row order is not kept.

Column: 41598_2022_8160_MOESM1_ESM.xlsx-Table_S1_EWAS_Full_Results-UCSC_gene_name
Caption: differentially methylated CpGs found with a FDR < 0.05, 44 (96%) were hypomethylated (Table **S1**)  Supplementary Information 1
Genes (12): AHRR, ANPEP, CPOX, F2RL3, GPR15, LRP5, MGAT3, PRSS23, PTGIR, SIN3B, SMIM3, TXNRD1

Column: 41598_2022_Article_8160.nxml--UCSC_Gene_Name
Caption: while adjusting for former smokers. Among the 46 CpGs with a FDR < 0.05, **2**  Top 30 differentially methylated CpGs for current smokers relative to non-smokers, ranked by smallest P-value and sorted by chromosome and positionCLDND1GPR15AHRRC10orf105PRSS23ITPK1RARASIN3BF2RL3MGAT3
Genes (10): AHRR, C10orf105, CLDND1, F2RL3, GPR15, ITPK1, MGAT3, PRSS23, RARA, SIN3B
